Gene lists read by software from the paper's tables and supplementary files (Rummagene). Names were converted to human gene symbols, whatever the organism studied; row order is not kept.

Genes (6): CASP8, CYCS, DAPK1, MAPK1, MAPT, PIK3R1
Column: fnagi-12-589588.nxml--Gene
Caption: qPCR kit (TIANGEN, Beijing, China). The primers used in this study are shown in **Table 1**  The primer sequences for real-time PCRMAPTMAPK1CASP8PIK3R1CYCSDAPK1β-actin

Paper: PMC7645061
